Source: Rummagene, which extracts columns of genes from supplementary tables. Genes are given as human symbols even where the study used another organism, and not in the table's order.

Genes (69): XRCC6 PSMB9 TEAD4 HLA-A CEBPD FOSL1 PSMB10 EPS15 RHOC NMI GBP1 VAT1 FAS PARP1 HADH SP110 TRIM26 PLOD2 IL6 ICAM1 MAP3K10 IFITM1 PSME1 ELK4 COL16A1 CYCS SF3A1 CSRP3 C1S ATP6V0B PRAME PMAIP1 PSMB8 SRP9 SSBP1 STAT1 PPP5C IFIT3 BAK1 CASP8 VEGFC TRIM21 PPP3CA ZFP36L2 IRF9 PML BAG1 PHLDA1 IFI30 HADHB IL15RA IRF1 IFI35 BBC3 IFIT2 PLSCR1 HLA-E SDCBP EIF2B1 B2M TAP1 SRSF2 ISG15 BST2 HLA-C SKP1 BTG1 IFI16 RBBP4
Column: 41467_2021_25860_MOESM7_ESM.xlsx-IFNg-ADAR
Caption: genes associated with IFN-γ signaling as well as effector/naïve phenotypes of CD8 + T cells2**5**  Supplementary Data 5

Genes (363): KIR2DL5A VHL CDC27 KIR2DL1 UBE2F ARIH2 RPN2 TRIP12 HLA-E PSME1 RNF6 HLA-DQA2 ANAPC7 CDC34 FBXO6 NFYB FZR1 RNF138 PSMB10 FBXO44 ASB13 FBXO2 KLHL20 IFI30 PIAS2 HLA-DRB3 SOCS1 TAP2 HUWE1 HERC2 CIITA PSMD5 HSPA5 NEDD4L SPSB2 CUL3 PSMD4 ASB16 ASB8 NEDD4 UBE2I LNPEP NPEPPS UBE2N UBA6 UBA2 UBE2M TRIM36 HLA-DOB KIR2DL4 CD74 UBR5 UBE2J2 UBE2U ASB12 UBA1 RCHY1 HSPA1L DTX3L UBE3A CYBB ASB6 MKRN1 ASB17 IFNA10 FBXO3 ABCB9 SEC13 CBL CD8A HLA-G IFNA1 PSMC2 ERCC8 ANAPC2 HLA-DOA RHOBTB2 DCAF1 FBXW8 NCF2 CDC26 IFNA8 LRSAM1 IFNA21 MRC1 KLRC2 ATG7 UBE2D2 HLA-DMA UBE2C IFNG PSMB4 HLA-DRA SEC31A PSMD6 KLRC1 B2M TRIM63 SMURF2 COP1 WSB1 ZBTB16 CUL5 PIAS4 ELOB KIR2DS5 BIRC3 IFNA14 BLMH ANAPC1 ANAPC5 TPP2 MRC2 HLA-DRB4 CANX UBE2J1 MAP3K1 PSMB2 TRIM9 RNF4 ASB5 PSMC5 PSMD9 SEC24B CUL4B HLA-B XIAP HSPA1B MDM2 UBE2G1 KIR3DL2 UBE2W RPN1 ASB2 UBA5 RPS27A PSMB11 PSMA6 PSMC1 HLA-DRB1 IFNA2 RNF25 KIR2DS4 UBE2A RBCK1 UBE2NL ANAPC4 BIRC2 SEC61B PSMA4 PSMD10 SEC24C CD207 UBA52 UBE3C TRIM37 KIR2DL2 PSMB9 UBE2Z ASB3 BRCA1 UBE2V2 HSPA8 PSMF1 PSMD12 HECTD3 UBE2R2 ERAP2 AIRE PSMC4 IFNA7 CD4 KIR2DS3 HERC4 CTSS PSMD1 RNF144B SAE1 UBE2B CYBA UBE2Q1 CUL1 FBXO4 KLRD1 PSME4 ANAPC11 SAR1B RNF220 PSMD11 UBE2L3 PSMD3 IFNA17 RNF7 TRAF6 PSMA8 PSMB1 HLA-DMB UBE2K SEC61A1 UBE2L6 CD8B FANCL PSMA2 UBE2QL1 UBE2G2 CUL2 RNF34 LTA KIR2DL3 UBOX5 UBE2D1 PSMC6 UBE2Q2 IFNA16 PSMB7 PSMA1 UBE2D3 DET1 RNF41 LGMN HLA-F KIR3DL3 HLA-DRB5 RFXANK FBXW7 HSP90AB1 RFXAP ATG5 SMURF1 PSME2 UBA7 HSPA1A UBA3 PJA1 NCF4 HLA-DQB1 SEC23A CALR WWP2 ABCB4 TAP1 CDC16 NFYC RBX1 PSMB3 UBE2E1 ASB11 ASB7 ABCB5 PSMC3 PSMD13 RNF182 PSMB6 HLA-C HLA-DPA1 LRR1 FBXO17 PDIA3 HSP90AA1 THOP1 UBE2O PML UBR1 KIR3DL1 KLHL13 SIAH1 CREB1 CBLC PRKN NFYA UBE2H ASB9 RNF123 FBXO27 RFX5 KLRC3 BTRC FBXW11 SEC61A2 CTSL DDB2 PSMA5 PJA2 WWP1 HLA-DPB1 SPSB4 HERC3 KIR2DS1 IFNA5 HSPA6 PPIL2 PSMB8 CUL7 UBE4A PSMD14 ITCH PSMD2 PIAS1 CBLB BIRC6 IFNA6 MID1 TRIM21 UBE2E3 ASB1 SKP2 ERAP1 HSPA2 UBR4 IFNA13 HSPA4 TAPBP PSMD8 CUL4A MGRN1 GAN TRIM11 KLHL9 HLA-A NHLRC1 IFNA4 FCGR1A STUB1 UBE3B HLA-DQA1 UBE2E2 ANAPC10 PSME3 ITGAV CTSB CDC20 SEC61G SKP1 HERC1 PIAS3 CDC23 ASB15 SEC24D PSMD7 UBE2D4 KLRC4 PSMA7 SYVN1 ASB4 ELOC PSMA3 CD36 TRIM32 CD1D PRPF19 DDB1 SOCS3 UBE4B UBE2S POMP ANAPC13 PSMB5 ITGB5 KEAP1 DZIP3 UBR2 SPSB1 LRRC41
Column: 41467_2021_25860_MOESM7_ESM.xlsx-Antigen_Processing-ABCB1
Caption: genes associated with IFN-γ signaling as well as effector/naïve phenotypes of CD8 + T cells2**5**  Supplementary Data 5

Genes (529): GP2 PDCD6 VEGFB CLSTN1 MDH1 MCM3AP GATD3 RPL13A MFN2 CD40 COL6A1 H6PD RPL32 HNRNPH1 GUK1 MAPKAPK2 SUMO3 COX6A1 PKM UBE2I MYL6 SGSH CPNE1 ARPC2 AKR1A1 SRM PAX8 RACK1 RAN SDC3 ACTG1 HSPA8 RPLP2 TAPBP ANXA6 RPL29 EIF3K PPP2CB COX7A2L GRK2 SNX3 PSMB7 MCL1 DYNLL1 ACTN4 FTH1 GGT5 YWHAZ MYC PFDN5 VARS2 PHGDH COX5B ATP5F1A ENO1 UQCR11 KAT7 VAMP3 PIM1 AP2M1 SSTR5 CTDNEP1 ZBED1 ARHGDIA KIF1C CKB ENTPD6 EIF3D RPL36AL MYH9 DPF2 RPA2 DNPEP CDA UBB GPAA1 RPL15 HSBP1 ZNHIT1 ENSA ILF2 RAB1A RPL38 MRPS12 HADHB MMP25 PDAP1 BCAP31 PGD EXTL3 PSMB4 PTBP1 CSNK2B LMO1 COPE JTB HDGF RPN1 LYZ NDUFC1 NDUFA7 SLC6A8 P4HB TAGLN TUBB AATF RPS15 RPL5 ATP6AP1 RAC1 CCT7 CPNE6 TSHZ1 PUF60 UBC HAX1 ALDOA RPL37 FOLR1 GPR161 ARL2BP IFITM1 CENPB ANP32B RPLP1 COX6B1 PRDX1 DNAJB1 SEC61G GFUS RPS5 CD81 MT3 RELA SULT1A3 FUS ERH ACAT2 SRP14 PRMT1 XPO7 BBLN DRAP1 SNRPB MACROH2A1 NME1 RBM8A MRC2 RPS13 TERF2IP ARPC3 H3-3A COMT IMPDH2 ATP5MJ COX7C API5 NDUFV1 TMEM147 LASP1 MEA1 RPS9 RHOA ARHGAP1 SLC6A7 DDT MAP4 MAP2K2 LGALS9 DAP RBM3 JAG1 RPL10A ID3 PARK7 TIMM44 BSG GNAI2 KDELR1 AKAP17A RABAC1 EIF3G PRKAG1 ADD1 DHCR7 SLC75A1 H2AZ2 TCOF1 NHERF2 PSMB1 ZNF384 SRRM1 UBE2D2 CSF1 RAD23A ATP5PO SREBF1 PLXNB2 TACC1 ARL2 LDHB ARPC4 SYNGR2 APOBEC3C SEPTIN2 MSN RPS14 SAFB EZR TBCB PICK1 GSK3A NDUFA1 FAU MAZ YWHAB TUBGCP2 RAP1B SNRPG NDUFV2 PRKCSH MTA1 POLR2A HGS PTOV1 TXN NXF1 ADAR CNTN1 MARCKSL1 RPL3 XRCC6 COX5A NUCLEOLIN ARF5 PSMB2 RPL19 FOXM1 RPS18 XBP1 MAPK8IP1 MIF ESYT1 TMBIM6 SNRPD2 RPL10 TRIM28 RRAGA ELAVL3 RPL27 LYPLA2 CHD4 YWHAH RPS27A GPX4 PSMD8 SGTA ATP6V1E1 COPS6 MGAT1 NACA SNRNP70 GDI1 POLR2L EIF4G2 ATP6V1F COX7A2 EIF3C PSME2 PABPN1 IER2 ZNF91 STK24 TOMM7 ARF4 CAPNS1 UQCRFS1 EIF4A2 ARF1 ATF4 PTMA ARHGEF7 POLR1G CALM2 CASC3 TUBA1B SCAMP3 RPS6KB2 DDOST PRRC2B ANXA2 CFL1 MVK RPS24 RRBP1 ATP5MC3 AFG3L2 ISLR FKBP1A RAD9A DAXX JAK1 PAK4 MC2R MRPL23 ATP6V1G1 SDHA IDH3B CLTA NELFB HLA-DRB4 RPL14 DENND2B PPP1R11 RPL8 ZFPL1 PKD2 RTN4 CALM1 E2F4 ATP5ME EFCAB14 SLC25A11 DKK4 C1D MANF BLOC1S1 ATP5PD RPL35 HSPA5 LDHA B4GALT3 WDR1 CHMP2A PTTG1IP UQCRH JUND BECN1 HINT1 BRMS1 GNAS GTPBP6 TMED9 GOT2 DAZAP2 ALG3 DAD1 RUVBL2 PHB2 TADA3 RPL18 EIF1 ARAF CSNK1E MYL12B ZFP36L1 CHIT1 CYB5A RNPS1 SEC61B GPI M6PR UBA1 HYOU1 GRIK5 MAP3K11 PIN1 CTBP1 CIZ1 EIF4B ZSCAN12 CSK ANAPC5 USP11 GPRIN2 NDUFB7 PLSCR3 COX4I1 RPS25 SSR2 SDR39U1 MLEC ADAM15 VPS72 RPL34 DNAJB6 NONO AP2S1 FBL TMED2 LTBP4 RBPMS SOD1 TMSB10 APLP2 COX8A CSTB ATXN2L SRSF2 MRPL9 AHSA1 RPL11 GABARAP RPS16 MTX1 CREB3 YARS1 PFN1 HPCAL1 VAMP1 TSFM SRF WHR1 AIF1 ALDOC CCT3 RASSF7 PABPC1 EIF3F FCER2 ACVRL1 RPS11 BMI1 HSP90AB1 CANX ELOB BTBD2 KARS1 CGB7 HNRNPD HMGB1 ERP29 NME2 YWHAQ PPP2R1A ODC1 SLC25A1 POLR2F FEZ1 CAPZB PRPF8 JAM3 UQCRC1 PFDN1 PITPNM1 HNRNPAB KIFC3 CNPY2 CYC1 RNH1 STARD7 RPS19 RPL17 GM2A ATP5F1D TRAP1 TTC1 PNMT CCND3 TUFM HLA-C HLA-G ADGRG1 CTSD DIAPH1 TLN1 AP1B1 TPMT GDI2 GRM4 NFKBIA SUMO2 UBE2M CTNNB1 SPAG7 TKT RERE GNB2 RING1 PCGF2 ATP5MC1 CDK11A PSMA7 TLE5 GABARAPL2 ATP6V0B MPG HNRNPK SNRPA MLF2 AGPAT1 ILK EIF3I BTF3 SYNCRIP CLTB PRPH PGK1 EFNA3 PTDSS1 ATP5MF RPS2 GAS1 GANAB NDUFA2 ATP6V0C ABL1 RPS12 TAX1BP3 RPL13 LAMP1 SRSF9 FBXO7 NUDT3 GAPDH NEDD8 ARF3 FCGR2A PSMD11 RPS10 CNPPD1 SAP18 SLC25A3 HADHA TALDO1 NDUFS5 PHF1 B2M SEPTIN7
Column: 41467_2021_25860_MOESM7_ESM.xlsx-Housekeeping_genes-ACTB
Caption: genes associated with IFN-γ signaling as well as effector/naïve phenotypes of CD8 + T cells2**5**  Supplementary Data 5

Genes (167): HHIP POU3F4 CYP2F1 GPRIN1 ZBTB12 GLI4 KIR2DL4 SH2D1A SIRAL2 TCF7 CBX5 H2BW2 UBASH3B SYCE1 OR2F1 CDC25A KIF20B SLC7A11 CDK6 IFT81 HMGB3 LYST LMO2 PKN2 ECT2 GNA15 SMPD3 BATF3 GALNT7 KRTAP5-2 CCDC83 PPM1D AEBP1 DBN1 SPRED2 PELI2 PDE10A DNAJC9 ADGRB2 CAPSL GGA1 CCNJ TNFRSF21 HTR2A USP9Y ZBTB44 RTN4 XCL1 CHSY1 PPEF1 SLC22A7 GJC1 ALDH2 CEP97 SP4 CDSN TFPI OSBPL5 H3-3B EPM2AIP1 UBE2J1 TRDMT1 R3HDM2 HOXA10 YWHAQ RAPGEFL1 CFAP74 PLCH1 FCGR2C ITPRID2 PCMT1 HPSE2 GLIPR1L1 DLAT EIF1AY SEM1 FBLL1 PTGS1 CALHM5 CD79B PHACTR1 PHLPP1 INHBC ANOS1 STS ELAVL4 BCL11B HOXA9 SEC14L4 CHD9 CMC2 EPB41L2 SORT1 CUBN FZD1 HNRNPA2B1 DNAI3 WFDC3 AKR1C3 COL7A1 LDLRAD3 CCDC144A TFF3 DEPDC7 RNFT2 SOX4 MBD6 PDZD9 PCGF5 COL6A3 KDM5D LAPTM4A GNAQ TIMM23B MELTF CD300A QSER1 ZNF169 SPCS2 TSPYL4 RUFY2 OPRPN GXYLT2 GOT1L1 SIGLEC9 NEIL3 GARIN3 RPS4Y1 CENPV DST ZNF257 RUBCNL NEK2 ZNF736 CHRNA4 ITIH3 ADAMTS1 SLC7A3 DDX3Y LRRN1 RGMA LRRN4 ETV5 CHRNA3 KMT2A PALLD CD1D GALNT2 MSI2 IL4 PTGDR2 HOXA7 LILRA5 CORIN POMP KIAA1217 SLC44A5 CTTN DDX5 TSPAN11 INPP5B GPR4 HNRNPK MDM4 EVC2 MARCKSL1 ANP32A
Column: 41467_2021_25860_MOESM7_ESM.xlsx-M1_M2-M1_v_M2_dn
Caption: genes associated with IFN-γ signaling as well as effector/naïve phenotypes of CD8 + T cells2**5**  Supplementary Data 5

Genes (186): LITAF BAG3 TSPAN14 KIAA0513 TOMM5 PLAC8 RPL7A CD55 RPL13 ARID5A PABPC1 RASSF2 SPATA13 C11orf21 EPB41 PDE4B ATP8B2 RPL29 APOL3 ADD3 RGS19 DPH5 NOP53 TMEM128 ZFAND6 RPS6KA3 CFP EIF4E2 HLA-G S100B ZNF302 PLEKHA2 PANK4 TXK ELMO1 CNIH4 LRRC8D MLLT3 LDLRAP1 IL12RB1 RPS10 LRIG1 S1PR1 SEMA4C CNOT11 SAMHD1 EEF2 UBALD2 STIM2 RASA3 ZNF883 RPL17 RPS19 CBLB SMURF2 SEMA3A CIB1 INPP4B TRMT10C FUCA1 MPP7 RIMS4 GMPPA AP3M2 ANK3 LTA PRORP NMRK1 ATP10A MPZL3 COX7C IL27RA DOCK9 FXN CTSZ EEF1G RGS16 FYB1 TES ACAA1 ANXA6 SPON1 PFDN5 HLA-B MFNG SQOR SFMBT2 SMIM20 BIN1 AUTS2 LPIN2 ERMAP CEPT1 PNP GIMAP2 RPL31 RSAD2 FBLN7 CD48 CD27 RPLP2 TPP2 PLEKHO1 PARP11 PSME2 RPL30 EPSTI1 IL4R S100A6 TLK1 GGT1 CTSL NPAS2 E4F1 FOXP1 HEBP1 LAMP3 GBP4 BTN3A3 KISS1R BMS1 EIF3F RPS15A ZNF16 RPLP1 RPL9 EIF3K MGAT1 CAPN2 COL1A2 CCR7 PGAP1 RPL32 MAF RLN1 ZNFX1 TUBA4A ZNF229 HCFC2 POLR3E NELL2 GYPC FBXO34 LPIN1 NFKBIA COTL1 PUS1 IFIH1 TRIM69 LIPA BTG1 RPL13A LRRC8C PYHIN1 UPP1 RGS1 GPR155 RPS18 GPA33 KDM7A LFNG BACC1 PAG1 SLA2 FLNA DEF8 FOXO1 IKZF4 AREL1 ESYT1 CERS2 SUSD3 RPL12 GIMAP8 GNL3 ERAP2 LRRN3 SPIN3 YTHDC2 APRT CD200R1 NKIRAS1 ADAMTS6 IMPACT P4HA1 NOG
Column: 41467_2021_25860_MOESM7_ESM.xlsx-M1_M2-M1_v_M2_up
Caption: genes associated with IFN-γ signaling as well as effector/naïve phenotypes of CD8 + T cells2**5**  Supplementary Data 5

Genes (195): MFN1 MDN1 BAD ZNRF1 PELI1 MPP1 IMP4 ACYP1 GALNT11 EVL NCOA5 CD7 ABCC5 SFXN2 DNAJB1 ACTN1 PDK1 APEX1 BCKDHB PLEKHA1 ZBTB20 NEDD4L METTL9 SLC44A1 DGKA PKD1 RFLNB DDC HSD17B11 HAGH NNT CRAMP1 ZEB1 IPO4 CXXC5 GNL3 NOLC1 RGS10 DPH5 RPS19 HSPE1 RPL14 SKI PCCB GADD45A GRWD1 RGCC DNAJB2 NOP56 RNF141 NSG2 MAX SESN1 APP EPHX1 FNTB TCF4 ITPKB PSMG1 NOMO1 ADCY6 RAB3IP PHTF2 RNF38 SATB1 CD2AP SMAD1 EEIG1 MORF4L2 RERE ABCG1 RNASET2 TNNT1 MRPL23 VPS37B TTC27 LIPA MYCBP2 CCR7 CYB5R1 ETS2 MYC MUC13 ZNF638 C3AR1 CCND2 CCR9 FKBP4 POLR1B CHERP SLC12A7 MTF2 P2RX4 MFHAS1 ZMIZ2 ANKRD10 RALGPS2 SURF6 HLA-DOB RCC2 RAMP1 IGF1R SSBP2 CTPS1 ABLIM1 HEXA RPS4X SCAMP1 POLR3A TCF7 SELL TP53 RPL7L1 CASK USP34 IDH2 DUSP6 TSR1 AKAP9 ZNF281 DALRD3 DHX30 NOTCH1 POU2F1 IL6R USP10 IL6ST WFS1 IKBKE KMT2A HPCAL1 NR2C1 PTOV1 RPS6 PRMT2IP CNN3 ST6GAL1 VKORC1 PRMT3 PRKD2 TDRP ITGAE MAP1S CAMSAP1 DTX1 ARRB1 ARMCX2 IFRD2 TLR6 XPC PCM1 MAP4K3 KANSL2 IL4R IL7R ZNF282 EYA2 AKR1C4 PAN2 SIPA1L2 RPL5 MAP7 TEC TBCEL TIMM9 DNAJC7 CTSS KIT FASN RETREG1 GSN KCNN4 P4HA1 SKIC2 RACK1 CTSV MBTD1 TTC3 CLK4 ZNF692 AMPD3 SPSB1 CRLF3 SMAD7 DDX47 SPRED2 RBM38 HDAC2 NIT2 WDR6 RPS3 NECAP1 DNAAF10 KCTD12 SLC11A2
Column: 41467_2021_25860_MOESM7_ESM.xlsx-Wherry_eff_nai-Nai_Eff_up
Caption: genes associated with IFN-γ signaling as well as effector/naïve phenotypes of CD8 + T cells2**5**  Supplementary Data 5

Genes (199): E2F8 ATP6V0E1 GNPDA1 MNS1 ACTB PGLYRP1 IFITM10 SMAP1 SNX10 BHLHE40 RNF19B BIRC5 TXNDC5 PRIM2 ANXA1 GLRX CCNE1 SNRNP27 HMGB2 S100A6 RAC2 ETFB DCPS CCR2 PSMA2 FRG1 S100A10 ATP5IF1 TMEM160 LRP10 CDK1 BATF ANXA2 MIS18BP1 ASL RHPN2 MED12L GZMK PCYT1A PTPN13 BCL2A1 BTF3 GZMB PRELID1 DAPK2 RPS6KA4 NDUFB6 MBD2 UNC119 LAMC1 FASLG MDFIC SH2D2A CD48 IFNG NDUFV3 AGPAT3 CASP7 PALD1 IL10RA REPS1 YBX3 SH2D1A HLA-A REEP5 LGALS1 LITAF MAPRE2 CCL5 ACTC1 CSTB SGO1 GSTT1 ACYP2 GNG11 LMAN2 STARD10 CRIP2 BSCL2 TCF19 HSD11B1 KLRG1 ELOVL1 SIRT2 RSU1 AURKB CDC34 CD68 DHRS1 DBI DENND5A NDUFB7 CASP4 YKT6 KIF22 LGALS3 PTTG1 FAM89B DTL HOPX DAP STAB1 PRF1 CAPNS1 CDKN3 DKK2 ARHGDIB ENTPD1 CDKN2C PSMD8 CX3CR1 SPDL1 KLRC1 P3H4 ACTN4 MT2A LSM1 PSMB10 ITGA4 S100A11 LXN TSPO PADI2 ARF6 GEM CTLA4 PRRC1 IL18R1 RACGAP1 CCR5 DLGAP5 MYO1F SLC66A3 WNT3 ITGAX GABARAPL2 GZMA S100A4 LPIN1 GALNT3 ERRFI1 TMEM37 DOCK5 KCNJ8 GABARAPL1 CAPN2 TSPAN31 MRPL27 KLRK1 FADD CASP1 SMYD1 TRAPPC1 FGL2 LAMTOR5 RFC4 HOXD13 RORA JAK1 RNF14 LIG1 SNTB2 AHNAK ADAM19 CD160 FCGRT MRPS16 AIP PTGR1 CXCR3 PRDX4 TTK ANXA6 IL18RAP COMMD1 XDH PPIB NRP1 HK2 FCGR2B MSRB1 SF3B6 S100A13 CTSD ID2 COX17 ITGB1 PLSCR1 ACOT7 ITGAM PRR13 CTSA CHD7 CARHSP1 NDUFA8 HASPIN MAPK3 ITGAL ST3GAL4
Column: 41467_2021_25860_MOESM7_ESM.xlsx-Wherry_eff_nai-Nai_Eff_dn
Caption: genes associated with IFN-γ signaling as well as effector/naïve phenotypes of CD8 + T cells2**5**  Supplementary Data 5

Genes (181): NBEAL1 RPL19 RPLP1 SRSF5 TRMT112 RPL30 OAZ1 TXN SH2D1A UQCRH RPS12 RPS2 RPS13 RPL29 MT-ND3 RPS5 ISG15 COX5B B2M UBC GMFG TAP1 IFI16 IFI6 PTPRCAP NDUFB2 MYL6 RPL14 UBA52 NDUFA13 XAF1 RPS21 EDF1 COX4I1 RPL11 RAC2 CD44 TMSB10 HLA-F HINT1 RPL36 RGS1 RPS10 ARPC3 NAP1L1 RPS16 PSME1 COX7C GZMA RPS24 PPIA UBL5 RPL35A COXFA4 RPS8 COX8A UQCRB ATP5MC3 RACK1 IFITM2 HCST FTH1 GAPDH KLRB1 ELOB RPL37A RBX1 RPL23 HLA-A RPL23A MIF STAT1 PSMA6 IL7R RHOA RPS11 SSR4 LGALS1 MT2A RPL13A ACTG1 SP100 EVI2B NUCLEOLIN NDUFA11 RPS15A ISG20 RPL7A GBP2 RPL38 RAN CCL5 RPL12 DRAP1 TPT1 RPS23 FAU RPL24 SOD1 NDUFS5 RPLP2 GSTK1 SLFN5 CD48 RPS15 S100A6 SAMD9L TMSB4X HLA-C PLAAT4 RPL18A HLA-DPB1 APOL6 RPL17 IFI44L RPL9 RPL27A SNRPD2 RPL37 EIF3K MX1 RPSA EEF1B2 COX6A1 S100A4 NACA VAMP8 EPSTI1 SCGB2A2 ATP5MC2 NCOR2 RPL5 HLA-DRB1 MGP ALDOA PSMB9 ROMO1 RPL41 NOP53 CD2 RPL27 COX6B1 IFITM1 RPS20 RPS27A SP110 RPS25 RPS29 CLEC2B RPS9 HMGB2 CXCR4 EIF2AK2 GIMAP4 RPS27 HLA-B RPL31 COX7B RPL28 RPL26 EIF3H IFIT3 OPTN RPL18 HLA-DPA1 TRIM22 SARAF EMB RPL39 SAMD9 YWHAB RPL8 SRGN GZMK NDUFA6 CD3D NSA2 COX5A GIMAP7 NDUFB1 MAN1A2
Column: 41467_2021_25860_MOESM9_ESM.xlsx-PBLvsCSFadaptiveUP-Unnamed_0
Caption: (Methods) between PBL and CSF-derived lymphoid and myeloid cells are provided in Supplementary Data **7**  Supplementary Data 7

Genes (166): CLEC2D SPCS3 TAPBP IL2RG EIF4G2 ITGB2 SCAF11 TXNIP ACTR3 ITSN2 CFLAR UBXN4 IQGAP1 MT-CO3 COMMD6 EPB41 NFKBIA EIF3E CALM2 KLF6 MSN YWHAZ ARL4C DNAJC8 PDIA3 ADD3 SRSF11 SRP14 KTN1 HSP90B1 ATP5F1A RPL21 SYNE2 ETS1 DNAJA1 UBE2D3 ARHGDIB ATP6V1G1 SLC25A6 UTRN TSC22D3 AKAP13 SERBP1 CCNL1 YBX1 JAK1 BIN2 LCP1 ARPC5 LTB MACF1 CALR AKNA EEF1A1 RSL1D1 HNRNPDL SAMD3 CAST ITGAL TTC19 LITAF MT-ND4L HNRNPU EVL PLAC8 PFN1 CDC42SE2 PIP4K2A SRRM1 ITGA4 CAPZB EIF4B TPR RPL34 DDX5 LRRFIP1 RIPOR2 SELL ID2 GZMH CTSW MT-ATP6 SFPQ ELF1 CDC42 GPM6A RPL4 GZMB MBNL1 MT-ATP8 RPL10 ITGB1 ARGLU1 DDX17 RBM39 C11orf58 PAPOLA ARPC2 SYNE1 XRCC5 TBC1D10C CALM1 CYTH1 JUNB PLEK STK17B NCALD MT-CO1 ZFP36L2 RBL2 PRF1 PSME2 CD47 PTMA ENSA TPM3 CAP1 H3-3B U2SURP HNRNPA2B1 CFAP251 HNRNPK PNISR CAPN2 AHNAK MYH9 PPP2R5C ENO1 CNOT1 CD3G HSPA5 PARK7 EEF2 PABPC3 SAMHD1 JUN PRRC2C MT-CO2 CSDE1 RPL6 ANKRD12 GNLY CD69 ACTR2 SH3BGRL3 PSAP PTP4A2 SMG1 BTG1 DUSP1 MT-CYB FLNA FOS IRF1 RNF213 TMA7 MT-ND5 SON MT-ND4 ARL6IP5 HNRNPH1 EIF4A2 TMBIM6 RPL3 MORF4L1 KCNJ3
Column: 41467_2021_25860_MOESM9_ESM.xlsx-PBLvsCSFadaptiveDN-Unnamed_0
Caption: (Methods) between PBL and CSF-derived lymphoid and myeloid cells are provided in Supplementary Data **7**  Supplementary Data 7

Genes (229): C1QA SPP1 SCGB2A2 RPL27A RPL5 RPL27 RPL13A IFITM3 GPX1 SGK1 DEK CST3 RPS11 KCTD12 MX2 EVI2A IFI27 PPIA CALR RPL35A ITM2B MSR1 NPC2 TYROBP UBA52 SP110 FAU COX8A CFD GRN RPL23A IFIT2 B2M HBB HLA-DMB TIMP1 RPS2 CTSD ATP5MC3 UBL5 CYBB RPS16 HSP90AB1 IFI44L CCL2 TMEM258 HLA-DPB1 PLXDC2 GPR65 CD86 PARP14 RPSA PSME1 CD163 RPL28 RAN NDUFA11 RPL37A HSP90AA1 GPR183 RPS27A HLA-DRA HCST BST2 HSPA8 TNFSF10 LY96 RPS10 RPL30 ALOX5AP EIF4A2 CSF1R IFITM1 PGK1 MAFB TPT1 GPX4 XAF1 TGFBI TMEM59 FTL PTTG1IP RPL23 HLA-DRB5 HLA-DQA1 SDCBP ALDOA RPL41 RPL19 HLA-C ARPC3 C19orf53 RBX1 RPL17 RPL26 CTSB MIF SAMD9L RPLP1 CD14 IFITM2 RPL10A SAMD9 PPA1 RPL18A MEF2A RNASE1 OAS1 IFIT3 HLA-E MEF2C GIMAP4 RPL9 VAMP5 RPS13 RPS27L RPS8 CHCHD2 SERPINB1 COX6B1 RGS10 RPL38 IFIT1 FTH1 IER3 RGS1 TUBA1A RPS9 RPS12 RPL12 RPL39 PRDX1 TMBIM6 LDHA RPS24 GIMAP7 EPSTI1 TOMM20 FCGR2B RPS3A LAPTM5 GLUL CSTB RPLP0 RBPJ TPM4 TOMM7 SRGN TUBA1B RPS5 APOE SSR4 EVI2B HLA-A EEF1B2 EIF2AK2 SARAF ATP5MK DYNLL1 IFI30 GAPDH CXCL8 CCDC88A COX7C MT2A RPL8 COX5A EIF3E EDF1 HIF1A IFI6 RPS25 C1QC NOP53 CD74 RPS20 ATP5PO MX1 LAP3 RPL31 RPS15A HSP90B1 MARCKS POMP RPS21 CFL1 IRF7 HLA-DPA1 FCGR1A RPLP2 RPS6 HLA-DRB1 TNFSF13B TXNIP RPS23 FPR1 APOC1 RPL37 IFI16 RPL13 IFIH1 RASSF4 HLA-B RPL29 PLSCR1 RPS3 EIF3H RNASE6 ITGB2 LPAR6 TPI1 CD53 ISG15 RNF130 CD63 C1QB TMSB10 RPL24 RPL11 RPS29 PPIB ACTG1 ZFP36L1 MT-ND3 FCGR2A HLA-DQB1 LY6E TMEM123 SAMSN1
Column: 41467_2021_25860_MOESM9_ESM.xlsx-PBLvsCSFinnateUP-Unnamed_0
Caption: (Methods) between PBL and CSF-derived lymphoid and myeloid cells are provided in Supplementary Data **7**  Supplementary Data 7

Genes (189): SET MT-ND4 KCNJ3 CALM2 RNF213 SH3BGRL GSTP1 IGSF6 MORF4L1 ID2 FKBP1A FOS CALM1 CAP1 MACROH2A1 ANXA2 ASAH1 GLIPR1 GDI2 COTL1 TXN DBI CDC42 LYST CLEC2B PFN1 SRRM1 PPT1 CCNL1 PPP1R15A ATP5F1E SERF2 NDUFB2 UBC AHNAK COMMD6 C11orf58 CALHM6 UQCRB CASP1 MBNL1 RPL34 CCNI JUNB IER2 NOP10 YWHAB STK17B EIF5 LST1 MOB1A LGALS1 SF3B1 GABARAP CLIC1 ACTR2 PABPC1 HNRNPU LRRFIP1 PABPC3 ARPC2 MT-CO3 ATG3 CLEC12A SPCS3 FLNA SELENOH DUSP6 SRRM2 EEF1D MCL1 DAZAP2 HNRNPA2B1 GMFG S100A8 APLP2 TSC22D3 SAT1 YWHAZ COX6C FOSB NCF2 AIF1 VMP1 PSME2 ATP6V1G1 MT-ATP6 KLF6 CLEC7A MSN ZFAND5 TKT LCP1 RPL3 NBPF10 WASF2 EIF1 JUN LYZ TAX1BP1 MT-ND1 SMAP2 ARHGDIB FCN1 TMA7 CARD16 TPM3 ENY2 ANXA1 RPL6 RSL24D1 UBE2D3 ATP5MC2 USP15 ZFP36 CD68 PTP4A2 GPM6A PARK7 UTRN DUSP1 RBM39 HMGB1 HNRNPK MT-CO2 CD52 PTPRC RSL1D1 KLF4 NDUFA12 PTMA CAST MYH9 MT-ND4L VPS29 AKAP13 GNG5 PRELID1 PFDN5 HCK S100A12 SLC25A6 MT-ATP8 GNAI2 RPL21 CAPZA1 MS4A7 PET100 EMP3 VAPA YBX1 CFAP251 ZEB2 CORO1A YWHAE MT-CO1 LSM7 ATP5PF SON DNAJB11 CSDE1 CBX3 CAPZB POU2F2 PLEK TRA2B HNRNPC LAMTOR4 RPL10 PSMA7 CD36 ELOB H3-3B NFKBIA NCALD SRSF3 MNDA ATP6AP2 RIPOR2 YPEL5 ACTB MT-CYB VSIR CTSS SERPINA1 C1orf162 NFKBIZ TNFRSF1B S100A6
Column: 41467_2021_25860_MOESM9_ESM.xlsx-PBLvsCSFinnateDN-Unnamed_0
Caption: (Methods) between PBL and CSF-derived lymphoid and myeloid cells are provided in Supplementary Data **7**  Supplementary Data 7

Genes (9): MAPKAP1 SLC1A2 EXT1 MED30 PDHX TRIM44 RAD21 CD44 AARD
Column: 41467_2021_25860_MOESM10_ESM.xlsx-HigherInAscendantClone-Gene
Caption: ascendant subclone represent hypothetical drivers for observed difference in immunogenicity between subclones. Supplementary Data **8**  Supplementary Data 8

Genes (10): FPGS CDK9 SSH2 TP53I13 GIT1 STXBP1 PTRH1 TOR2A SH2D3C GARNL3
Column: 41467_2021_25860_MOESM10_ESM.xlsx-HigherInDescendantClone-Gene
Caption: ascendant subclone represent hypothetical drivers for observed difference in immunogenicity between subclones. Supplementary Data **8**  Supplementary Data 8

Paper: PMC8511044 (part 1 of 2)
